Paper: PMC10350259
Source: Rummagene, which extracts columns of genes from supplementary tables. Genes are given as human symbols even where the study used another organism, and not in the table's order.

Column: 13052_2023_Article_1493.pdf-3-Family; 13052_2023_Article_1493.pdf-5-Family
Genes (8): ATP5PF, F10, F2, F3, F5, F7, F8, F9
